Paper: PMC4469775
Gene lists read by software from the paper's tables and supplementary files (Rummagene). Names were converted to human gene symbols, whatever the organism studied; row order is not kept.

Column: 40291_2015_140_MOESM4_ESM.docx-0-Gene
Caption: Supplementary material 4 (DOCX 16 kb)
Genes (19): IDH2, ERBB4, CTNNB1, ERBB2, EGFR, DDR2, BRAF, FGFR2, GNA11, GNAQ, HRAS, FGFR3, ALK, IDH1, AKT1, GNAS, FBXW7, FOXL2, FGFR4

Column: 40291_2015_140_MOESM4_ESM.docx-1-Gene
Caption: Supplementary material 4 (DOCX 16 kb)
Genes (15): NRAS, KIT, RET, STK11, NOTCH1, MET, MAP2K1, KRAS, PIK3R1, PTCH1, SMO, TP53, PIK3CA, PDGFRA, PTEN
